Paper: PMC11787469
Gene lists read by software from the paper's tables and supplementary files (Rummagene). Names were converted to human gene symbols, whatever the organism studied; row order is not kept.

Column: main.nxml-Table_1-Name
Genes (6): TP53 BGLAP TNFRSF11B GAPDH TNFSF11 CDKN2A
